Paper: PMC7161166
Source: Rummagene, which extracts columns of genes from supplementary tables. Genes are given as human symbols even where the study used another organism, and not in the table's order.

Column: 12883_2020_1715_MOESM6_ESM.xlsx-Feuil1-Feature
Caption: of weights (norm of their associated row in the W matrix, see Additional file **6**)  Additional file 6: Table S5.W matrix highlighting the respective discriminative weight of each feature in the 4 dimensions of the K-sparse model
Genes (31): CCL1 CCL11 CCL13 CCL15 CCL17 CCL19 CCL2 CCL20 CCL22 CCL26 CCL27 CCL3 CCL4 CRP CX3CL1 CXCL1 CXCL10 CXCL11 CXCL12 CXCL5 IL10 IL15 IL17A IL17F IL22 IL27 IL31 IL6 IL7 MIF TNF

Column: 12883_2020_Article_1715.nxml--Unnamed_0
Caption: which could affect the stability of the analysis (Fig. 1, Additional file 3: Table S**2**)  Associations between chemokines and FXS diagnosis adjusted for age, BMI and time of samplingMales + Females (N = 54)CovariatesAgeTime of samplingBMIChemokinesCCL2CCL3CCL4CCL11CCL13CCL17CCL22CCL26CXCL10
Genes (9): CCL11 CCL13 CCL17 CCL2 CCL22 CCL26 CCL3 CCL4 CXCL10

Column: 12883_2020_1715_MOESM2_ESM.xlsx-Feuil1-Analyte
Caption: We have analysed serum samples of **2**  Additional file 2: Table S1. Percentage of detection of biomarkers in FXS patients vs. healthy controls and inclusion of analytes
Genes (34): CCL1 CCL11 CCL13 CCL15 CCL17 CCL19 CCL2 CCL20 CCL22 CCL26 CCL27 CCL3 CCL4 CRP CX3CL1 CXCL1 CXCL10 CXCL11 CXCL12 CXCL5 IL10 IL13 IL15 IL17A IL2 IL22 IL27 IL31 IL4 IL5 IL6 IL7 MIF TNF

Column: 12883_2020_1715_MOESM3_ESM.xlsx-Feuil_1-Unnamed_0
Caption: were quantified. Out of these biomarkers, 6 cytokines (IL-1α, IL-1β, IL-2, IL-4, IL-5 and IL-1**3**)  Additional file 3: Table S2. Comparison analysis of serum biomarkers levels in FXS patients and controls in the whole dataset (N = 54) and in a reduced dataset consisting of male individuals (N = 44). Minimum (Min), first quantile (Q1), median, third quantile (Q3), maximum (Max), mean, standard deviation (SD) are indicated for each group. The r effect size statistic, raw p-values (p-value) and adjusted p-values for the Mann–Whitney U-test, are indicated both for the full dataset (N = 54, n = 25 FXS patients, n = 29 controls) and for the dataset reduced to male individuals (N = 44, n = 20 FXS patients, n = 24 controls)
Genes (27): CCL1 CCL11 CCL13 CCL15 CCL17 CCL19 CCL2 CCL20 CCL27 CCL3 CCL4 CRP CXCL1 CXCL10 CXCL11 CXCL12 CXCL5 IL10 IL15 IL17A IL22 IL27 IL31 IL6 IL7 MIF TNF

Column: 12883_2020_1715_MOESM7_ESM.xlsx-Correlations-Unnamed_0; 12883_2020_1715_MOESM7_ESM.xlsx-Feuil2-Unnamed_0; 12883_2020_1715_MOESM7_ESM.xlsx-Feuil1-Var1; 12883_2020_1715_MOESM7_ESM.xlsx-Feuil1-Var2
Caption: performed correlation analyses in healthy controls and FXS patients respectively (Fig. 3, Additional file **7**)  Additional file 7: Table S6. Correlations and associated adjusted p-values for each biomarker pair among the 16 features identified by K-sparse clustering in healthy controls and FXS patients. For each biomarker pair, correlations r coefficients and the corresponding adjusted p-values are presented in upper triangle and lower triangle, respectively. Adjusted p-values < 0.05 are highlighted in bold
Genes (11): CCL11 CCL17 CCL19 CCL2 CCL22 CCL26 CCL3 CCL4 CXCL10 CXCL11 IL17F
